Gene lists read by software from the paper's tables and supplementary files (Rummagene). Names were converted to human gene symbols, whatever the organism studied; row order is not kept.

Genes (27): FREM2, CNP, PNO1, PRDX1, PDCL3, EIF3C, PRC1, SWAP70, MAP4K5, KLF2, IL20RA, SUSD3, EIF3K, POU2AF1, DDX21, CD74, BCL11A, NUCLEOLIN, H3-3B, IGLL5, PARP12, RGS1, MACF1, SPTBN2, ADD3, CD79A, SPTAN1
Column: Table_6.xlsx-Excl_BcellsIgM-IgD-node

Genes (31): SF3B5, MEF2C, PSAP, ATP5MJ, TNR, LCP2, HLA-DPA1, CCT5, CD37, SLC25A5, LARP4B, ITGB2, EEF2, TEF, IGLL5, CFL2, CIRBP, CRIP1, RAC2, GRB2, FAU, ACTG1, PSMB2, COX5A, GDI2, CD22, H2AC21, PABPC1, ZFP2, NPEPL1, BTG1
Column: Table_6.xlsx-Excl_Bcells_IgT-protein_name

Genes (21): IFITM3, RAN, GRN, HSP90AB1, EEF1A1, LBP, BTF3, PLAAT4, EIF3F, SPTBN1, EEF1G, CKB, ZFP3, CD79A, EEF1B2, IGLL5, APP, ARHGAP15, HSPA8, EEF2, IGLL1
Column: Table_6.xlsx-IgM-D_and_IgT-node

Genes (7): GBP1, RSAD2, TRIM21, RNF31, TRIM25, HERC6, IRF3
Column: Table_6.xlsx-Excl_Tcells-node

Genes (21): ASTE1, CMPK2, DTX3L, TDP2, URGCP, XAF1, STAT1, PML, IFIH1, IRF5, IFIT5, IFI44L, ZC3HAV1, HERC3, TRIM25, IRF9, PARP9, TRIM16, USP18, PHF6, MX1
Column: Table_6.xlsx-Monocyte_and_T_cells-node

Genes (98): PPP1R15B, TAP2, RNF114, MX1, TMEM258, COX6B1, TAPBP, UBE2L3, IFI35, CLIC2, ARL1, UQCRH, SAMD9, QPCT, GRN, IFI44L, HSP90B1, PDIA4, C1S, HSPA5, NAMPT, SEMA7A, TRIM16, PPIB, MARCKSL1, CD74, NINJ1, ATP5F1A, MARCKS, MAG, CAPZA1, ATG12, PSME1, DRAM1, BID, HSD17B14, IRF7, HLA-DPB1, CTSH, DCK, ANXA4, IL2RG, SEC61G, GSR, DOCK4, MANF, SAMD9L, TRIM25, EIF2S2, LTB4R, NFKBIE, ATP6V0C, SPI1, DTX3L, ATP5PB, ACSS1, DHX58, TLR3, GIMAP7, TRIM39, DAZAP2, NMI, MYCBP, PSMA6, TSC22D1, BPI, STAT1, SARAF, TSPAN3, SPCS1, CTSK, ATP6V0E1, USP4, COX7C, STX4, PDIA3, UBB, MPEG1, ATP5PF, AIF1, PLXDC2, FYN, YWHAB, OGFR, FCGR1A, DNAJC3, TSPAN8, CD9, TRIM27, PSMB3, C1QL2, ATP5MC3, SLC46A2, MOB1A, TRIM47, APBA1, EIF2AK2, LGALS9
Column: Table_6.xlsx-Excl_monocytes-protein_name

Genes (88): LTB4R, AMPD3, GPSM2, TALDO1, CMKLR1, PLCG2, PSMA5, NCF1, COX5B, CCND2, MAP3K14, PFKFB4, HCK, IL1R2, GNAI3, FKBP1B, SLC25A5, GPI, HVCN1, ACTR3, GNG5, VAMP8, SCD5, CEBPB, ACTG1, ARPC4, PLA2G7, SQSTM1, PGD, SEMA4B, TNIP1, RIDA, ZNF706, RHOA, BIRC2, NPC2, MPO, PSMB7, NFKBIE, NCF4, MAT2A, SPCS3, G6PD, ATP1A3, ITGAX, IGSF3, GPX2, YWHAB, FYB1, PKM, GABARAP, LECT2, DTX4, ARPC5, NFKB2, MGST3, ALDOA, ALOX5, TIMP2, WDR1, GIMAP7, FBP1, NADK, GIMAP4, ACTR2, MKNK2, H3-3B, ARHGDIA, FCER1G, LYZ, CPA1, PGLS, GDI2, TXNRD3, CORO1A, LGALS1, GRAP2, GSTP1, NGFR, NCCRP1, MLKL, TNFAIP2, SPI1, MYL6, UBC, RHOG, MVD, CFD
Column: Table_6.xlsx-Excl_Neutrophils-protein_name

Genes (43): MTHFD2, TAMALIN, DPEP2, GP1BB, VCL, MYH11, SERPINB1, TFPI, MPL, TINAGL1, MYL9, FBLIM1, SYNDIG1L, PPP1R14B, CCL22, GP1BA, FLI1, TUBA1A, RASGRP2, TUBB2B, TGFB1I1, IER2, VASP, PLEK, TXNIP, CRLF3, LRP1, CAPNS1, HYAL2, SDHB, BLVRA, RAP1B, TUBB3, CYCS, FERMT3, TAGLN, LMO2, B2M, RNF31, LRRC15, ITGA2B, LXN, INF2
Column: Table_6.xlsx-Excl_Thrombocytes-node

Paper: PMC11258392
